Paper: PMC5595435 (part 1 of 2)
Gene lists read by software from the paper's tables and supplementary files (Rummagene). Names were converted to human gene symbols, whatever the organism studied; row order is not kept.

Column: elife-26129-fig6-figsupp1-data1.xls-Figure6-S1A-Unnamed_1
Caption: Source data for Figure 6-Figure Supplement 1
Genes (7): CITED1, NPAS3, ARID1A, SPATA6, GOLM2, TRAPPC9, SSBP2

Column: elife-26129-supp5.xlsx-Sheet1-Unnamed_2
Caption: We selected FXR1-peak-associated putative target genes (239 genes listed in **Supplementary file 5**)  Target gene validation-RT-PCR-primers
Genes (229): IARS2, NIPAL2, AGAP1, RNF208, ZCCHC14, KMT2E, ZMYM3, BAIAP2L2, CDH10, PDE8A, FA2H, HCFC2, SPRED2, GLIPR1L1, USP3, ARHGEF28, IQGAP2, DAB1, NBPF9, COA1, GBP3, ATL2, POFUT3, AGBL4, SPRY1, KCNQ3, BPNT1, FGF21, NHS, ATN1, INTS4, NOTCH3, KANSL3, STX6, EPS15, KLHDC9, MYO16, NCOA3, PTEN, ZBTB7B, ANXA2, SH3BP2, TJP3, CYP2R1, CASZ1, USP15, ZNF827, INTS10, ABCA12, CLVS1, PPP6R1, SNX16, NFATC4, GCLC, TUT7, LRBA, SLC25A21, GALNT2, ZNRF3, UBR3, CAPN2, RFC1, PAXBP1, PGAP1, CITED1, PLCG2, KCNB2, SLX4IP, STAU2, MFAP3L, GBA1, RTBDN, GOLM2, RNF224, RPS19BP1, TBCK, DDX59, GPC4, RNF8, MYCBP2, SRCIN1, SPATA6, KRT8, KDM6B, PCSK5, NBPF20, SMARCD2, SLC2A2, GPR75-ASB3, CISD1, ADGRL1, H3C12, TRAPPC9, RGS3, INO80C, LRRC1, FER1L5, DENND2A, RAP2A, ARX, TF, FZD3, FBXO16, UBC, SCAMP1, FAAH, ADCY8, TLE3, PLS1, PADI1, PHACTR1, TBX4, ACTR3, KCNMA1, KCNJ4, SATB1, RAP2B, SLC39A6, PSMD1, FUT1, ZFYVE26, OSGIN1, EXOC6B, LSR, USH2A, CYP1A1, SYT5, SSBP2, TTC21B, CENPU, DAB2IP, TBCD, CFAP299, INSR, RAD51B, RBPJ, SYT7, CLMP, PIGM, MDGA1, APBB2, NRG1, KDSR, LRATD2, SEMA6A, SV2B, FKBP14, SLMAP, GPC6, MAST1, PDE4D, E2F6, TSC22D3, PTMA, FAIM, NUMA1, GPCPD1, CDC42EP3, CYSRT1, HNRNPLL, EML2, CTNND1, AIFM1, PRIM2, AGAP3, TMEM127, ALDH3A1, ELP2, NEDD4, SHB, GLI1, PDE4DIP, ACOX2, BCL9, KLK10, KLLN, SLC2A1, LNPEP, ATF7IP, NSUN7, RNF114, IPMK, MNT, DNAH2, WWOX, KIF16B, RSPO2, ADGRL2, CSN2, SGMS1, GALNTL6, EMX1, H2AC17, MEMO1, MAML3, ARID1A, TRNAU1AP, KDM4C, PLEKHA8, TM9SF2, SYNE2, PCDH9, NAV2, AP3B1, MGLL, MKKS, LIPC, GPM6A, NR2F1, SLITRK3, MYOF, ZNF462, PLCB1, SLAIN1, ARHGEF3, DCLK3, ADGRD1, EXOC4, WWP1, LAMB2, ERLEC1, SYTL1, NSD2, SYNPO2, NPAS3, CSMD3, CAPS2, IGF1R, TOX

Column: elife-26129-supp6.xlsx-DGE_log2FC0_6_pAdj0_01-Table_S6_FXR1_target_gene_analysis_using_RNA-seq_in_H358_cells
Caption: overlapped or non-overlapped genes. TSS, transcription start site; TTS, transcription termination site. Also see **Supplementary files 6**  FXR1 target gene analysis using RNA-seq in H358 cells
Genes (69): MAP2, SOCS2, DKK2, SLCO2A1, RAB15, MVB12B, DOK3, LIPG, NAP1L3, CAP2, PLEKHA7, SPAG1, KRT4, CYB561D2, ODC1, FGFBP1, ADH1C, PRSS23, MAP2K6, VSTM2L, SELPLG, SOX2, IDI1, SPTB, SEC61A2, MTG1, SYT10, SYNM, METTL1, CDC25A, NOL6, F5, SHOC1, LYPD5, NDUFV3, TBC1D30, PCDH19, CTTNBP2, DDAH1, FOXC1, XK, ATP6V0D2, GTF3C6, B4GALNT3, SCD, AVEN, PLEKHS1, FKRP, LUM, MVK, SCLY, ID4, PDSS1, SLC29A3, CHAC2, ATP10A, THBS1, ACAT2, CLU, PCYT2, ENTPD3, NRCAM, CFI, NDST3, TMT1A, PFAS, GPR137C, LSS, PTPRZ1

Column: elife-26129-supp6.xlsx-DGE_log2FC0_6_pAdj0_01-Unnamed_1
Caption: overlapped or non-overlapped genes. TSS, transcription start site; TTS, transcription termination site. Also see **Supplementary files 6**  FXR1 target gene analysis using RNA-seq in H358 cells
Genes (381): P4HA1, FCGRT, DBNDD1, GJB2, ITGB6, CCDC183, AMT, RAB4B, NFKBIA, SEMA3B, YPEL2, BNIP3L, ENO2, PECAM1, TXNIP, KRT17, PADI3, FGF9, GNG4, ITGB5, CD82, CIMAP1B, LTBP2, DEPP1, MBNL1, LDLRAD1, ELL3, POLH, MTSS2, LMNTD2, PXDC1, ANKRD22, TMEM44, PLEKHG5, PADI1, ERVH48-1, PXYLP1, FBXO6, CRAT, ANGPTL4, SLITRK5, HILPDA, NKPD1, TNFAIP8, TCP11L1, KRT6B, BEND3, HPCAL1, B3GNT5, RHBDF2, SQOR, CLIC3, EPOR, FAM234B, NR4A2, RAB27A, G0S2, RHOV, SMARCA2, ARNT2, LOC102724428, PIM1, CREB3L1, N4BP3, IL17RE, ELL, MAP3K8, LAMC2, SLC2A10, ZBTB46, UBE2H, MMD, RNASE4, L1CAM, MBOAT2, YPEL1, NCOA7, LDAF1, CD68, SUSD2, FAM167A, RAB3D, SAA2-SAA4, IL1B, PTPRH, C15orf62, IRF6, CUL4B, PADI2, FOSL1, LAMA3, NIPA1, MOB1A, MELTF, ATP7B, PALM, KATNAL1, COXFA4L3, VEGFA, EEIG2, PLEKHG6, LCN2, TMEM171, PLAUR, LETM2, BRWD1, EFNA3, MKNK2, DUSP4, LYPD3, IL1A, RELL1, PLCH2, KLF4, MICAL2, PLXNA1, CWC27, SEC14L2, DHRS9, TLCD3A, SLITRK4, CDKN1A, AGO4, FOSL2, NXPH4, PBXIP1, HINT3, CCDC146, ABTB1, DENND2A, FAM20C, BIK, WDR72, SAA1, TWSG1, RAC2, CP, SIK1, KLF7, CPT1A, IGFBP3, RAB12, LOX, TNFAIP2, RNASE1, CFAP45, XDH, S100P, FAM13A, WBP2, STS, CALB2, PLEKHA2, RAB8B, ZNF667, IGF2, SLC29A4, SLC25A37, LRRC3, BRIX1, NEIL2, GPR35, MEFV, BCORL1, YPEL5, POLD4, ZC3H12A, GPR153, STMN3, AVL9, NPNT, LRP1, GIPR, BMP3, ERO1A, TMEM8B, INAVA, HES2, CSF2, SRMS, ITGB2, SLC66A3, ALS2CL, FGF11, ABCC3, RPS6KA2, PTGS2, KDM7A, USP38, CEBPB, CACNB3, C2orf72, ICAM1, RIMS3, LRRC23, AFAP1L1, BRSK1, KRT6A, SOD2, COX6B2, LAMB3, PLIN2, PRSS53, FNDC11, ANG, PKP2, MUC5AC, FBXO32, TMCC3, MGAT4A, CARD14, CCDC141, ADM, RGS9, GNG12, SLC6A8, RAPGEF5, MOB3A, RTN4RL2, C3, DNAH2, ZNF83, INSR, MAPK3, ALDH3A1, P4HA2, DMD, TYMP, IL4R, FMNL1, METRNL, PLCD1, INS-IGF2, SLC17A5, NYAP1, MYOM1, VPS37D, PTAFR, CYP24A1, TTC21A, OLFM2, GPR132, BACH1, CHST11, SAT1, ITGA5, MYO15B, LEMD1, LCNL1, SYNGR1, DENND3, C22orf23, PPM1J, SHC3, ADSS1, TCF7L1, PDGFA, FCRLB, MROH7, LYPD6B, CSTB, MPZL2, BAIAP3, TNFAIP3, CDK14, KDM3A, GRHL1, SAA2, ITPRIP, REPS2, SMIM14, NEURL1B, SWAP70, SPHK1, KANK3, RIMKLA, CEACAM5, PDZK1IP1, PITX1, TMPRSS11E, GJB3, CTDSP2, LY6D, SULT2B1, FAXDC2, NECTIN4, SLC25A30, RORC, TGFBR3, BCL2A1, ARFIP2, COXFA4L2, AZGP1, APIP, ABCA3, PDK4, SGK2, TNNT2, TREM1, FGFR3, TSSK3, ENTPD2, MXD1, ITGB4, KRT13, SLCO4A1, S100A14, ARRDC4, ANO1, MYZAP, TMEM45B, DDX60, HBP1, ANPEP, PAQR5, SYTL3, LIPH, PHC2, IL17RD, TNFRSF25, IFNGR2, MED20, AMN, OVOL1, ARRDC3, SGK1, ACP3, TRIM7, SLPI, VSIG10, ZNF862, ADAM8, EHHADH, YPEL3, MAFF, SLC45A3, ACKR3, CD177, SI, TP53INP1, PRKCG, FES, CEACAM6, SERPINE2, GGT5, RNASET2, PPFIA4, ATP2B4, PER1, LRP4, RTN4R, SEMA4G, DNAH11, RRAS, PFKFB3, MEX3C, BIRC3, LOXL2, ATG9A, ANKRD37, TMEM144, SDCBP2, ABAT, SPNS2, TESK2, RHOU, PTK6, NOXA1, FOXO4, MMP15, NDRG1, CSPG4, SLC47A2, ABLIM3, GABARAPL1, TNIP3, EGLN3, KAZN, CUX1, NEK3, TCIM

Column: elife-26129-supp6.xlsx-DGE_log2FC0_6_pAdj0_01-Unnamed_3
Caption: overlapped or non-overlapped genes. TSS, transcription start site; TTS, transcription termination site. Also see **Supplementary files 6**  FXR1 target gene analysis using RNA-seq in H358 cells
Genes (334): CDT1, IFT27, SLC37A2, FIG4, VIM, ST6GALNAC6, SCN1B, RPS19, PALM3, IFI6, ETV7, H2BC12, ZNF404, ENTREP3, COL15A1, CKB, HAUS8, LOXL4, CMTM3, LDLRAD2, CFAP45, NOX5, FGF1, TEX19, FAXDC2, PLAAT3, ADRB1, GBP1, RPS12, C1QTNF6, ATP6V0D2, BIK, AMH, CASP1, TMEM45B, TMEM229B, YBEY, CCN2, CSF2, IL20RA, CTU1, TMEM117, RPL18, ABCB9, NUAK2, ABTB1, CFLAR, PSMB10, TSPO, IGFBP1, FABP6, TMUB1, SIK1, PHLDA3, LAMP3, ZC4H2, GAGE1, ADAMTS15, KLHDC3, CDC42EP1, ITGB2, GALNT9, AGAP2, NAPSA, RASD2, ARHGDIB, NRTN, TPPP3, PLLP, SAP25, EBPL, LYPLA2, SCAMP5, NMU, MPST, RPLP1, RAET1E, ZNF548, BGLAP, RPL34, FSD1, RPS3, PPFIBP2, FMR1NB, SYNPO, SH2D5, MEIOB, CASTOR1, YPEL3, CENPQ, RASD1, ACOT4, FGD2, RPL10A, EMP3, RRAD, PPP1R1C, DMKN, CITED4, CHRNA1, VKORC1, ZNF585A, BIRC3, SMPDL3A, SLC2A12, RPS9, BARX2, HIVEP3, C8orf58, DBP, E2F5, LOC102724428, GPR183, ZSWIM4, CAMKK1, RPLP2, FPR1, CCDC28B, SDR16C5, JAZF1, LXN, MVK, RPL32, PGCKA1, COL1A1, RAD51B, CHCHD10, SMAGP, PRR22, CALM2, SLC35D2, HBA2, AXL, SHOC1, CD38, AGMAT, CLIC3, CAPN12, CCN1, IKBIP, DUSP14, SLC15A3, MMD, CELF6, MLPH, CCDC85B, CTRL, RPS10, ACY3, EN2, ACP5, DPM2, IGF1, PLA2G4C, RHEBL1, PDCD4, ANXA3, ELMOD1, DOC2A, TRIM55, CSF1, ARID3B, GPRC5C, SMN2, SORBS1, IL18, AMOTL2, SLCO2A1, MGLL, SOCS1, BDKRB2, LAMA2, PLA2G15, PBXIP1, CST7, PTGES3L, MCRIP1, ARHGAP45, TEDC1, ATP5MC2, RASGEF1C, CCR10, RASL11A, RDH5, NR1H2, NPBWR1, PRR29, NOP53, INO80C, SMIM5, ACP3, ITGB7, TGFBR1, MFSD11, CNTNAP1, TYMP, NFATC2, NAGPA, ADORA1, DTNBP1, IL22RA1, ARHGAP30, CCND3, TFR2, PON2, TGFB1I1, CXCR6, TMEM158, NFE2, PON3, SPHK1, ICAM1, CNTLN, KLHL35, GCHFR, MRPL23, LYPD5, KLK10, APOC1, MUC1, PSTK, LMCD1, HEG1, DRC10, LYSMD2, FBXO32, RAMP1, MARCHF9, P2RY11, TOMM34, HAPLN3, RPS5, FAAP20, GEMIN7, SYTL3, MTLN, RPL28, ADPRM, PNMA2, MRPL52, TMEM265, NCF2, RPS15, RERG, RELB, ZBTB47, DAPK2, EXOSC5, PDCD1LG2, RPL18A, NMB, SMPD1, RPL22L1, GPR176, RPS21, CDA, LMBR1L, PRELID2, DUSP2, HBB, EDN2, TNFRSF6B, LGI4, RPL35, COXFA4L3, CPA4, ECE2, DLK2, RPL13A, EPDR1, ISG20, FLT3LG, SLC38A9, RPS27L, BST1, KHDC1, WDR38, VSTM2L, PDP1, HRCT1, SMN1, GSTM4, PARP11, HSPB1, CIMAP1B, KIF25, LGALS2, RPL9, AFAP1L2, GDPD5, SLC27A5, RPL13, DDAH1, TMEM14B, FHL1, JPT1, TOR2A, DTYMK, HLA-B, LURAP1L, WFDC3, IGFBP4, PLXNC1, MT2A, RNASEH2B, H1-2, PRR5L, PRTFDC1, TENT5B, CCR1, HSD17B10, CACNB1, HOPX, ACOX2, EVA1A, F2RL3, PRSS53, POLE4, ICAM2, KLF2, C9orf40, KPNA7, LAMC3, LAPTM5, FABP5, MT1E, TPGS1, PLAC1, RPS29, MYL9, BFSP1, TMEM126A, KCNF1, SEMA7A

Column: elife-26129-supp6.xlsx-DGE_log2FC0_6_pAdj0_01-Unnamed_4
Caption: overlapped or non-overlapped genes. TSS, transcription start site; TTS, transcription termination site. Also see **Supplementary files 6**  FXR1 target gene analysis using RNA-seq in H358 cells
Genes (433): RAE1, RAP2A, GOLGA4, RBBP7, PPTC7, CEP350, PTPRS, TGFBRAP1, PCDHB13, FBXO5, ST6GALNAC3, ABCD3, CASKIN2, ITSN1, MYO9B, HDAC9, IGSF1, TWSG1, HECTD1, SYNE2, MAPKAP1, ITGA6, PLEC, PPIP5K1, WWC3, TMPRSS4, NLN, BAK1, ANKRD36C, PARVB, ZNF107, PLCB4, CIRBP, HS3ST1, DOCK1, COLQ, ZNF443, EPPK1, PITHD1, CMPK2, IPO9, ILF3, ARHGAP5, CDC42BPA, NIPSNAP3B, LRP6, TRRAP, GRK6, PPP1R12B, GAB2, SRP9, CLIP1, SIPA1L3, RUFY3, STK26, WWC2, CLGN, ANLN, PSD4, TMEM154, CDC50B, MANEA, LRP8, SEMA3A, KITLG, IREB2, KLF12, NPHP3, SH3GL1, PCMTD2, AKAP6, KIAA0319, COL8A1, CFAP263, ZNF516, CAMSAP1, TMEFF1, DCBLD2, ZNF317, ALS2CL, SHTN1, TOB2, ZBED4, SNAP29, PIPOX, FAHD2B, OGDH, DNER, GOLM2, NOSTRIN, ARSK, BICD1, SEL1L3, ACACA, KLF5, ZFP36L2, CCNJ, DNAJC7, F2R, ZNF609, CHML, LTC4S, SLITRK5, AUH, CSK, ZNF664, SIVA1, LIPA, ZDHHC21, WASF1, FAM81A, HDAC4, MTHFD2L, PIWIL4, PPFIA1, ZNF117, FXR1, TAOK1, MST1R, HSF2, ALMS1, CDH6, FAR1, CDK19, OSBPL8, PHF20L1, MAVS, SPTSSB, HS2ST1, USP13, PASK, LFNG, MYO15B, IDE, EHHADH, SIPA1L2, FRYL, NEBL, CASK, SNX13, SEC31B, PITX2, WWP2, CTSE, MAN2A2, TMTC2, SSH3, ALDH1A3, ARFGEF3, TXNRD3, ERV3-1-ZNF117, ANKRD18A, PDE8A, IL7R, FBN1, SUCLA2, EHMT1, PRMT6, LRP12, ANO1, PTGS2, MGA, HECTD4, TSPAN3, LVRN, DPYSL3, RHOU, PPM1L, EGLN1, SHANK2, PHF2, ZSCAN31, FARP2, HSPA2, ASXL2, CNN2, B4GALT4, APOLD1, CNOT6, CDC42SE2, PEAK1, LNPK, CAVIN2, SAMD12, FSIP2, SPATA13, PFKFB2, APOD, SLC35D4, NTRK2, MAGI3, TIMM17B, SPRED1, UBR3, PLEKHH2, ENTPD3, PM20D2, CEP170, CD177, GSDMC, SLC7A5, MID1, USP9X, ANP32E, UQCRFS1, PCDHA7, RXRA, SERPINE2, MLEC, ZMYND8, NAB1, IFNE, DNAJC6, NEDD4, GULP1, DIP2C, MKI67, TOB1, MLLT6, NSD2, SLC17A5, CTTNBP2NL, EYA3, MUC5AC, ABCA12, SLC4A4, ADCY9, CASZ1, DUSP8, TAF5L, SYT16, CDR2L, PGBD4, SLC36A1, COBLL1, SPANXB1, MBD5, CLEC16A, TMPRSS11E, GPHRB, PLA2G2A, SHANK3, PDIK1L, ZMPSTE24, ZNF800, CASP8AP2, DRP2, ZNF185, IRS1, TTC9, KLHL2, FARP1, RALBP1, DERL1, SLC25A44, ARNT2, ZCCHC2, LMLN, NEO1, HR, ATP2B1, HOMER1, ZNF77, ERV3-1, NR6A1, ZNF135, MACROD2, L1CAM, KANK2, ZSWIM5, ARID1A, PANX2, TRIM66, USP25, PKIA, ARFGEF2, GPC4, PTP4A2, SYK, NIPA1, KIF5B, ENTPD4, TRIM37, CNOT2, TMEM183A, DVL3, MMGT1, FAM120C, MAP2, MBOAT1, NHSL1, FILIP1L, PPP3CB, MCU, SOX2, FGFR3, BCOR, KIAA1549, CCNB3, CACNA1D, MTCL2, ZNF778, ZC3H13, VTN, ZBTB35, GET1-SH3BGR, BICDL1, NHS, MAPKAPK2, PADI2, UCHL5, SPTSSA, PIP5K1C, GJB2, SERINC5, GUCY1A2, CELSR1, GET1, ANKH, ADARB1, ZNF618, ASH1L, HAS3, TMEM44, CANX, ANKRD11, SARAF, FUBP3, AHNAK2, DDHD2, RFLNA, SPTBN1, KIF1B, MIEF1, KATNAL1, USP40, RALGPS1, SERINC4, LRCH3, TMEM198, HPGD, KIAA1958, MKNK2, TBX19, NFIX, KMT2A, TUBB3, NSD3, GNAQ, CELSR2, THAP9, MAP2K4, FLRT2, PLXNA3, CPT1A, KIAA0232, SYT17, ZNF367, PLCH1, SGPP1, AFG3L2, HS6ST1, ALDH3A1, CDR2, PCDHB8, SLC12A2, PEBP1, CWC27, LRRK1, CYB5R5, MASP2, GPAM, ICE2, KMT2C, SLITRK6, PRKCA, NRBP2, PTPN4, NKTR, SNX19, FOXA1, PHTF2, FBXL2, INHBB, LRRC4, ASPM, IPMK, EIF4G3, AXIN2, UBE2W, PTPN21, NSMF, ANKRD42, DIP2A, CREB3L2, VEGFC, TBCK, FZD3, TRAM1L1, CCDC169-SOHLH2, LPAR1, SLC3A2, LHX1, CCDC81, ZNF704, PTPRK, MINAR1, YY2, NECTIN1, CNTNAP3, ABCB10, ZNF782, GFPT1, TLR4, ADAM9, BCL7A, SACK1B, TTYH3, ATG13, PARN, ITGAV, PABPC4, GNAO1, BLVRB, CUX1, ZNF506, APBB2, ATXN1L, MMP7, FAM241A, ITPRID2, CHST11, TMED8

Column: elife-26129-supp6.xlsx-DGE_log2FC0_6_pAdj0_01-Unnamed_6
Caption: overlapped or non-overlapped genes. TSS, transcription start site; TTS, transcription termination site. Also see **Supplementary files 6**  FXR1 target gene analysis using RNA-seq in H358 cells
Genes (989): ESPL1, FBXO48, NEB, CYREN, NOLC1, TOE1, HAT1, CRPPA, MTBP, VPS33A, OTOGL, ASB9, DOCK10, FAM114A2, EIF3C, DCLRE1B, B3GALT5, TECPR2, GTF3C6, FNIP2, DUSP2, CCND1, IFT56, CENPI, AMDHD1, HRH1, MAP3K1, SEMA3G, ALMS1, PGBD3, HELLS, ZNF714, RMDN2, HECW2, MMD, GDAP1, TRMT6, C5orf34, PLSCR4, NSF, CYP2U1, DDX3X, N4BP2, NAAA, SUV39H1, RUNX1, MUC1, DNAH2, DPH6, DAW1, LAMC3, WDR76, LYSMD2, SIGMAR1, TADA2A, TIMM23B, SEMA7A, ZNF462, CST7, THBS1, ANOS1, KRABD4, ZGRF1, ZNF451, ZNF70, PLPP3, NCR3LG1, GOLGA8A, CHM, SLC35D2, STAG3, ZNF488, TERT, FLVCR2, IL6, GEMIN6, RAD54B, MIER3, PON2, USP6NL, POLR3G, TRAPPC13, AEN, MYH15, MTOR, COL15A1, SLC9A6, SLF1, TNFRSF1B, TARBP1, LCTL, SENP1, CACNB4, AMER1, C19orf47, MYL9, FYCO1, S1PR3, SELPLG, CASP8AP2, IL22RA1, POLR3C, LHFPL6, PLEKHA5, SPATA33, ANKRD33B, FN3KRP, BRCA1, PPP1R1C, DTNA, ASTE1, GPR176, NUP35, IGF1, MFAP3, KBTBD8, ZBTB39, EN2, TOR1AIP2, PNMA2, IL7, WASHC5, LONRF2, KPNA5, GPR183, MTAP, ZNF708, GEMIN5, ASF1B, ZWILCH, MECOM, MTHFD1, VMA12, AUNIP, ZNF530, ITFG2, DDX20, RABEP1, LDB3, CDIN1, RASAL2, GNG2, TFR2, ESCO2, CPNE5, CTPS1, DCTN5, CIP2A, DYRK3, ERVMER34-1, ALDH1B1, DARS2, DSCC1, NDC1, ROR1, THEM5, MTFR2, NPAT, CHDH, MYBL2, CNTLN, RRM2, ADGRG6, SLC40A1, ZNF883, KANK1, DNMT1, AVEN, DENND5B, ZBTB38, SLC35B4, NRP1, FKRP, ARPIN, FANCB, TTL, FBN2, SLC51B, PRIM2, FAT4, PDK1, JUN, CCN2, FGF1, KLHL35, SYBU, ZNF445, EIF4G1, FOXP1, TGFBR1, NUP98, NPR3, NCF2, NCAPD3, MDFIC, FAM111B, ZNF268, HERC1, KIAA0825, NKIRAS1, TMEM117, POLA1, HRNR, PSG1, MATN3, MED12, CDT1, ENOSF1, CCSER1, CCSAP, NUP205, SLC16A6, DHFR, EIF3CL, ASXL1, ODC1, TMPO, FHOD3, GEN1, AMOTL2, ABCF2, FOXE1, TGFB2, E2F8, FANCG, ADORA1, TMEM201, OLFML2A, ZNF681, ZNF157, GBP1, HEG1, GTF2H2C, WDCP, MOCS3, SYNPO, ZNF343, ADAMTS14, BRCC3, PCLAF, HSD17B10, PRPS1, VANGL1, PLCL2, RMI2, TMEM14B, AMH, GMFB, H2BC12, PRDM13, ZNF772, ERCC4, TIPIN, CHAMP1, SLC30A1, TNS4, UTP14A, NUP153, NMU, PTPRK, DCLRE1A, LIN54, CDCA7, NUP155, DNAAF10, BTBD3, CRISPLD2, TUBGCP5, FABP5, RPS6KA5, VGLL3, CCN1, NCOA5, HASPIN, UBAP2, STAG1, ATP6V0D2, KDM4C, SHCBP1, TUBB, RFT1, TIMM8A, ZNF229, ARMCX4, PAK1IP1, CHAF1B, SAXO6, SFPQ, MAP3K20, PON3, HPRT1, GABRB3, FLNA, MMS22L, ZSCAN2, CNTF, SP5, RHEBL1, CCDC198, ZNF738, ZSCAN25, KIRREL1, SLC38A9, PDGFD, OSTM1, SUV39H2, RAD18, ZCCHC4, HAUS2, IGFBP1, MAP3K7CL, IFT70A, CENPS, MPP1, ALPP, CDC14A, DHFR2, SACS, ACOT4, TIGAR, MBNL1, ZNF551, APC, KCNQ3, ZNF548, PDK2, PCDH7, PHLDB2, RFC2, GLYR1, LRRCC1, TUBB1, SCN2A, EPB41L2, CBX5, FABP6, CEP192, ZNF280B, NAF1, URB2, MFSD11, TMEM245, JCAD, RNASEH2B, ZNF829, MRM2, HSPA14, SLC29A1, CLIC5, PFAS, SLC19A1, MTG1, ULK4, OTUD6B, CCNE2, CENPQ, SPRN, SLX4IP, KPNA3, DIPK2A, MFSD1, LGALS2, GIMAP2, ZC3H12B, UCN2, RAET1E, PSG6, AKNAD1, MYB, COBL, CEP128, GINS3, E2F5, ZNF331, NAPSA, JADE1, EVA1A, UTP20, PEX3, ZNF8, PCNT, ZNF596, CSF1, VIL1, RPA2, PDPR, ZNF33B, SHOC1, ITGB3, NEIL3, GPR137C, ZNF141, GLO1, LEPROT, DDX3Y, MCM6, ZNF407, ZNF235, FERRY3, POFUT1, AASDHPPT, FRS2, MAMLD1, PRELID2, RFC3, ZNF695, SLC38A4, POLD3, UHRF1, CENPL, TOMM34, ALDH16A1, DAPK2, PLAGL2, GPS2, DFFA, SLAMF7, PKMYT1, ZIK1, PASK, NOX5, EFNB2, LANCL2, TET1, SUSD1, E2F1, SMC2, DNAH6, ITPR1, CHST15, SFTPA1, DISC1, NDST1, RPL22L1, RTTN, CYSLTR2, TLN2, EFHC1, KIF13A, GPLD1, BMP2K, IKBIP, MTSS1, VRK1, KALRN, TGFBR2, MYO1B, PRKDC, PTDSS1, VASH2, PSPC1, BNIP3, DPF1, AFAP1L1, ASB13, FAIM, PPT1, PLBD2, EXOG, NAV3, NAGPA, CHI3L1, ALKBH8, H2BC11, PARPBP, BRCA2, ACOX2, MCM5, MNS1, SP140, NOP56, TMEM158, DOCK3, LETM2, SAMD15, CSKMT, FOXR2, UTP4, SLC23A2, ERCC6L, CCL28, SMC1B, WDR4, CLN6, GINS1, LAMP3, RBL1, PUS3, SLC2A5, CYP7B1, TGFBI, PRPS1L1, CPAP, CA13, IL6ST, SLC12A8, SON, RAMAC, ZNF154, CEP135, AGT, MGLL, ZNF45, HECTD2, MCM10, ZNF587B, EXO1, F5, ENTPD1, ZFYVE16, ZNF37A, MANEAL, GNB4, RRS1, ALPK3, NUDT15, XK, TLR3, PDCD1LG2, SPATA31H1, BLZF1, E2F7, TTPAL, ADAMTS3, ITGB7, TMEM209, SLC4A8, CDCA5, PGAM5, ZNF718, CD83, SDR16C5, MYLK, CYP4V2, KIF24, POLR1A, POLR2A, PLEKHG4, DDX18, IKZF3, CCDC138, POLE, CBFB, B3GNT6, ZNF93, ARHGEF37, HACL1, CDC25A, KLRC2, ACER2, BIRC3, KLF2, XYLB, NFATC2IP, KDM8, MTNAP1, SKA3, CCNE1, SLC29A3, THAP10, PPP2R1B, FER1L6, MASTL, NOMO3, BMAL1, SLC30A4, MGME1, ORC5, DDIAS, ARHGAP31, ZNF594, GBA1, ATAD5, USP51, TYMS, RAD51, ASCC3, SMCHD1, MCOLN1, COMMD9, TTLL11, PALB2, TOPBP1, BAG2, SSC5D, CNTNAP1, SNAI2, DRC8, RAD51D, FOXRED2, TIAM2, PGCKA1, SLCO2A1, RTL8B, NDST3, EPDR1, UBE2D4, CXCR3, RELL1, SASS6, MARS2, ATAD2, CHD1L, NUP160, RB1, ZNF107, BRINP2, CCDC171, USP31, ADAMTS15, ORC1, EPM2A, ZNF112, MSH2, TPRKB, ADAT1, TK1, EPSTI1, GTPBP8, ELAC1, TSACC, CPEB4, GINS4, ARL6, OSMR, UNK, AFAP1L2, XPO4, ADAM22, AGPS, EPC1, RPS6KL1, ZNF304, TCF4, KLHL4, SH3TC2, ANKRD26, ERCC6, DNA2, CELF2, AXIN2, DPP4, ZWINT, FERMT2, SCAMP5, DPYSL2, GATM, ALG13, ZC3HAV1L, TMEM140, XRCC2, ENSA, FBXW7, CERKL, ZBTB8B, ATP10A, MCM8, RFC5, AGL, MAP7D2, PFKFB3, HROB, STXBP4, MICAL3, ANKRD52, CASP8, BACE1, C1orf226, MPDZ, NAT1, ALG10, PAX8, TSEN2, ZNF44, CLSPN, CDH11, ZNF519, TTF2, DZANK1, FIRRM, DIAPH3, AGAP2, FBXL18, VIM, MCM9, CDC6, MBNL3, GLB1L2, LIN9, SLC35E3, FUT4, TONSL, DSC2, ZFYVE26, EID2, FAXDC2, PDE12, GAB3, PLOD2, BRI3BP, SPTLC3, OR56A3, FSD1, RERG, ZNF280D, FANCM, SORBS1, PLK4, CCRL2, PARP1, SDC3, FKBP5, CDC45, NPBWR1, CAMK4, CHEK1, GSTCD, ZNF620, CENPK, PRIM1, ERCC6L2, TRAIP, KLRG1, CHRNA1, MYC, MVB12B, POLE3, GLDC, E2F2, NRK, CEP78, SUZ12, TPPP, LIMK2, BDNF, C2CD3, ELMOD1, POLE2, COA7, MARCHF4, SCML2, FPR1, ONECUT2, CDC42EP3, EIF5A2, ATAD3B, STXBP5, RNF213, FIGNL1, MAPRE1, FAT1, HIPK3, ZNF765, EOGT, FEN1, SLC38A7, AGO1, SLC24A2, PRKAR2A, MTR, MAP2K6, KCNC3, ANKLE1, PDE7A, NSMAF, PLAC1, NDUFAF6, RANBP6, DUSP1, ZNF474, WTAP, FLG, RBM19, OAS3, HRCT1, FOXM1, GINS2, TMCO4, BEND3, TMX4, ZNF239, SLC35F5, ABHD2, NOS1AP, FICD, ITSN2, IFFO2, EOMES, NIPAL1, HIVEP3, GFM1, GPRASP3, AK1, TEX15, ZBTB47, TAF5, PEX26, F2RL1, PTGES3L, SETD9, DEPDC5, FAM169A, FMR1NB, FXN, PRSS35, SMIM10, MEST, NIN, CDH2, ZNF860, GTF2H2, TRMT13, SYCP2, VPS50, BEND6, COL5A2, AK4, POLR1E, TCOF1, MMP16, C2CD4D, AGMAT, MCM3, ZFAND4, RBM45, DPY19L1, BCL2L11, TYW2, SKP2, BRMS1L, NOCT, PCNX4, COXFA4L3, BARX2, BLM, DHX57, MIS18BP1, FUBP1, CEP162, WDHD1, POLQ, CDC7, G3BP1, AXL, TRIP13, DNMT3B, EGLN3, PRICKLE1, JAZF1, MTMR6, HERC2, RRAD, CYB5R5, MYBL1, DCLK1, FTSJ3, GPR68, TNRC6A, PCNA, NUP58, SMC1A, PLXNC1, NEMP1, ZNF689, PEG10, CHAF1A, TRMO, PCGF6, SERTAD4, MAPK9, PNPO, ERI2, TMEM109, FAM13C, ULBP3, DGAT2, DTL, MARCHF8, FOXD4, SPAG1, AKAP5, TEX2, SEMA6D, PSME3, GJD3, TANGO6, AOPEP, GXYLT1, PGGT1B, RECK, KPNA7, EXO5, CXCR6, KLRC3, TENT5B, RAD54L, BRME1, WIPF1, SYNJ2, CCND3, MAP1A, PDSS1, TRIM55, RIOX1, TFDP1, SYNM, DDAH1, DIXDC1, HAUS8, ATR, PIGW, F2RL3, CAPN9, RIBC2, CCDC15, ODAPH, MSRB3, LTV1, PPP1R12A, EPG5, RAB31, SLC35D1, LUM, GMNN, SCML1, ACY3, MITF, STIMATE-MUSTN1, MYO19, PRRG1, TIMELESS, COL12A1, IGFBP3, RADX, NOL9, RHOB, PARP12, UMPS, CPA4, SYT10, FANCA, AFG2A, PBRM1, MTARC1, BRIP1, LYPD5, RIF1, IL1RAP, MIPEP, SLC16A10, ZNF619, FGFR1OP2, SMPDL3A, ABCB9, PINX1, ZSCAN5A, JAM3, AP4E1, ANK2, CCR1, FAT2, DIAPH2, DZIP1L, ACSL5, MLLT10, CENPF, PXDN, WDR81, ADGRG2, MLH1, ZNF326, EDN2, SFXN5, ACTRT3, PRTFDC1, LPCAT2, MCM2, MTMR8, RAD51B, FSBP, CCDC150, LIG1, TGFBR3, ZNF678, MCM4, ATF7, KIF1B, ST3GAL2, TLCD3A

Column: elife-26129-supp6.xlsx-DGE_log2FC0_6_pAdj0_01-Unnamed_7
Caption: overlapped or non-overlapped genes. TSS, transcription start site; TTS, transcription termination site. Also see **Supplementary files 6**  FXR1 target gene analysis using RNA-seq in H358 cells
Genes (1141): MMP7, GJB3, GALK2, HS6ST1, TMC4, GSTP1, CDC42SE2, VPS37D, CEL, ADORA2A, COPG2, CBLB, LYPD6B, CIB1, GPT2, KANK2, PDXK, LY6D, ITGA2B, NOTCH3, DYNLT2B, RBBP8NL, NIBAN2, PLA2G2C, CATSPERB, S100A13, ZNF428, MRPS6, HES1, HAX1, BBC3, LRRC28, EPCAM, IER5L, CCDC9, SGK2, GRAMD2A, RAB25, KLC3, SLC4A3, CACNA1I, SPANXB1, CFHR1, PTGES, SRP9, RHPN1, CBFA2T2, STK32A, PDZD7, CACNA1H, MLEC, SMIM22, TNNI3, ARHGEF19, ZNF524, SAT1, MYDGF, TLE5, PLCG2, ST6GALNAC3, COLEC10, SALL4, PLXNA3, SNORC, HAGH, CAPS, OBSL1, SLC4A11, SIVA1, GOLM2, THAP9, EFHD2, PCYT2, PLEKHA2, SCRN2, CD72, NINJ1, NECTIN4, UBE2W, RHBDF1, PTK6, GTF2IRD2B, CD164L2, CYB5R3, LIPH, STN1, TSPAN8, PITX1, EGFL7, SMOX, TPD52L1, FAM114A1, PSCA, ST6GALNAC2, SYT1, OAZ1, CRACDL, ALDH1A3, SH3BP2, MYH11, ING4, MAP2K4, PSAT1, NIBAN1, SWI5, TSPO, NECTIN1, CRACR2B, ZHX2, CARD11, GMPPA, TRAPPC6A, TNFAIP2, SLC35A2, SREBF1, TOB2, BNIPL, FBXO44, MUC4, EFEMP2, SLC8A2, ADH1C, ANKRD22, PSPH, FLYWCH1, KLHL13, DHRS11, BACC1, RGS14, CAMSAP3, CHKA, H2AC25, TIMM17B, MPG, TMEM71, SEL1L3, MSS51, SIGIRR, PPM1K, HEXIM1, COMMD7, MID1IP1, RAB26, FAM3A, PRDM12, ADARB1, UNC5CL, SYTL1, PAX9, PPM1J, ZFTRAF1, HAS3, TXNIP, FARP1, UQCRFS1, UQCC2, SHC2, GMPR2, BDH2, HMCN2, TMPRSS4, SLFNL1, RPL22, NHERF1, TSTD1, PCK2, FGFR3, TMEM198, MFAP2, RGS2, INSL3, SLC16A5, ABAT, PTP4A3, SLAMF9, FOXJ1, GNB1L, FXR1, KREMEN2, TMEM8B, LRRC37A3, RTN2, ATP2C2, FIBCD1, IRF7, PRSS12, ZNF77, SPACA6, HERPUD1, PITPNM1, TGIF1, ISG15, SLC47A2, FMNL1, LPAR1, HPN, PPDPF, DTX2, FTCD, TMEM255B, CLDN7, SMIM19, TINAGL1, ST3GAL4, L3MBTL1, IL10RB, VAMP5, AGR2, TSSK3, SPEG, TM4SF19, PEX39, MXD3, B3GNT7, FAM3D, XIAP, FAM219B, UBE2E2, ACKR2, RNPC3, MEIS3, GADD45A, YIF1A, SH3YL1, ZNF805, IGIP, RCOR2, LIN37, TSPAN13, ARSK, ZFPL1, SLC60A1, CYP2E1, PIK3IP1, ZNF750, RGS3, CSTPP1, UST, FTH1, GNAO1, RASGEF1B, RXRA, TMEM156, TMPRSS11E, TEAD2, CRABP2, TPRN, LRAT, TTLL1, C1S, PHYHD1, WHRN, PADI3, ICA1, ZNF83, DCAF4L1, POLD4, MROH7, QPCTL, MIPOL1, ERV3-1, CA5B, TOX3, HSF2, ARVCF, TSPAN3, FBXO6, TMPRSS2, TUBE1, SESN2, DLG3, LCAT, ELF3, NSMF, TMPRSS6, D2HGDH, BBLN, OVGP1, PDE4DIP, FARP2, CAMTA2, ACBD4, NGFR, DEPP1, LHPP, SERGEF, C1QTNF9, OGFRL1, MAGED1, SSH3, TLR9, STAP2, ENTREP1, CCDC169-SOHLH2, CHPF, RASA4B, PRSS8, MINAR1, PTS, PALD1, PACSIN1, ATP6V0A1, NTF4, PIGL, CHST11, ANKDD1B, ITGA7, RALGPS1, PHF2, CRB2, OASL, ALDH2, PPP3CB, AGPAT4, CALB2, INHBB, RNASE1, PLA2G4B, ZFP36L2, SLC25A29, SNX24, TYW5, CNN2, VPS37C, ASNS, TRADD, PNKD, REEP6, LRRC4, AURKC, C1QTNF3, BICDL2, IFNE, ZFYVE19, CTSK, TMEM81, LTBP3, RNF122, ALDH1L1, CNFN, ANO1, SERINC5, SLC25A21, NCCRP1, SEMA3B, PRDM2, SMAD9, GOLGA7B, UBE2H, HDAC4, EIF4EBP1, ADSS1, FGF19, CATSPERG, GPC4, FBXL2, DMTN, SYCE1L, EHF, C19orf18, PALM, CDKN2B, ARMCX3, TMEM134, NTN5, DHRS3, AARS1, SOHLH2, CCNB3, METTL25B, KRT15, AOC2, S100A6, FUCA1, LPCAT4, XPNPEP3, ATOSB, GSDMC, PITHD1, SEMA3F, NR1H3, CDKN1A, ABCA12, MYZAP, ITGB5, AP1M2, EFR3B, MGMT, NR5A2, P4HTM, PER1, CCDC78, DENND1A, GRTP1, EDNRA, MICALL2, SELENOW, PRXL2A, SLC3A2, ADCY6, FOXH1, PARVB, HEMK1, DNAH17, YARS1, TMC6, NEDD4, HID1, NLN, GAB2, RNPEPL1, CTH, EIF4G3, CLDN1, LTC4S, ZC3H6, DNAJC19, SLC16A4, MOXD1, ADM2, NRBP2, RAPGEF4, RAB4B, S100A4, CFAP74, RTN4R, SHANK2, XBP1, MYO15B, GAD1, NHSL3, MST1, RAB11FIP4, CRAT, TBXAS1, MYO18A, PID1, TTC39A, DBNDD1, ALKBH7, HS3ST1, ANO9, HES6, ZNF652, KDELR3, SPANXA1, HES2, CDC50B, CXCR5, CEACAM5, PIK3CD, NTNG1, MXD1, GGT1, B9D1, RND1, CAPN1, ZNF251, LLGL2, ADGRA2, CXCL8, TMEM256, MYH14, GFPT1, PTGS1, P3H3, APBB2, SLC33A2, GTF2IRD1, CTF1, MACROD1, CRB3, HSH2D, OLFM2, CLIC3, CORO1A, INF2, EPS8L1, MIB2, FNDC11, ARFGAP3, C21orf58, TMEM61, MISP3, KAT8, RNASE4, DENND1C, CD177, PWWP2B, MAPKAP1, HEPH, TMEM52, PPM1N, PAQR8, STEAP3, ANKRD10, SLC9A1, ETHE1, NTN1, ZNF117, PEBP1, PHLDB3, PTPN4, CYBA, CCDC88B, SMIM10L2A, SLITRK5, IL1RN, CNOT6, DHCR24, KCNMB4, PPP1R12B, LEPR, RNF112, MAP2K3, NEBL, S100A2, RAB6B, SPAG4, MASP2, SLC1A5, KLHDC9, KLK8, ST3GAL3, ABHD14B, LDAF1, TM7SF2, MIEN1, SLC17A5, TTC9, LGALS9, KLF5, TOP6BL, OSGIN1, ARPC1B, TMEM80, POMT1, MXRA8, SLC39A4, TNK2, IFT43, MEF2B, FBXO38, B3GAT3, C1orf210, SHISA3, DCST2, TOB1, RASSF7, INSIG1, OAF, MAP2, CBARP, BKGD, GRK3, DENND6B, CORO2A, STAC3, SLC22A31, CREB3L2, ARRDC4, GJB2, SEMA4A, SGK1, IMMP2L, CIRBP, TNFRSF11A, TMPRSS13, OSBPL7, STC2, GMDS, RAP1GAP, CYP2S1, SPMIP8, H2AJ, PRKCH, SERPINE2, COA5, NEURL1B, RHOU, BRK1, KDM6B, VAMP2, RBPMS, LOC730098, SYT17, SACK1B, XAB2, ALDH3A2, PLA2G4A, DOK7, SLC7A5, STEAP1, MCEE, SBK1, GET1, PDE3A, TMEM40, ZNF587, ATP2A3, JDP2, DBP, PTP4A2, DKK1, NPR2, DNAJC4, NPIPB15, PLXNB2, SIPA1, B3GAT2, HOMER3, FCGRT, TWF2, CRYL1, CGB7, NPDC1, CFDP1, ALDH8A1, SMCO4, F11R, SLC27A1, GRIN3B, ANKRD36C, ERV3-1-ZNF117, SPDEF, TBX19, AQP3, NR4A1, TMED3, DPCD, ADCY9, RAC3, HCAR2, FAHD2B, GOLGA2, C1QTNF9B, RGS10, LDB3, MVD, LZTS3, FBLIM1, ALS2CL, GTF2IRD2, CDK2AP2, SLITRK6, ACACA, RASA4, TMEFF1, HMGCL, ITGB6, NFIX, DIABLO, SQOR, AMY2B, FBXO16, SLCO4A1, PROM2, PAK1, C22orf23, GJB5, SLC12A6, SPON2, SOX2, FXYD3, COLQ, PRKCA, SERPINF1, SCNN1D, RNF144B, DMPK, TMEM178A, TSPAN2, HSPA2, SOX13, B4GALT4, AGPAT1, DNASE1, NBEA, GSTK1, ADAP1, AKR1A1, DRAP1, TLE6, CD24, MACROD2, HEY1, GUCY1B1, SMYD3, PPM1M, CACNB3, MUC20, DHRS9, S100P, EPHX2, AZIN2, PDGFB, KYAT1, SDCBP2, TNFRSF25, ADAMTS2, ZNF516, IRF5, BLVRB, LARP6, ARSA, CYP4X1, PGPEP1, ENTPD4, MAGED2, PYCR1, SNAP29, SULT1E1, IL11, SACK1E, ADAM9, MARCHF2, CUL7, CCDC175, POLR2J2, PACSIN3, RAPGEF3, WWOX, IDH2, MLLT6, HSPA1B, ANG, S100A14, PLXNB1, GOLGA5, SLC19A2, NTRK2, HDLBP, CYP27A1, AMN, UPK3BL1, C19orf38, ARHGEF4, TMEM91, KIFC2, TXNRD3, PRKCG, SYNGR1, KLHL2, CACNA2D2, NHSL1, IZUMO4, CRYM, STRA6, DCAKD, MGAT4A, TMEM39A, EXD3, TC2N, KLHDC7A, PPP2R5B, TMEM187, GSTA4, DDIT3, EPHA1, ICAM5, GAL3ST4, CAPN14, ILDR1, TTYH3, MAPK10, HPGD, ZNF732, CBFA2T3, BET1, ABCA7, CPLANE2, PRPF40B, CERS4, KIF5B, GUCA1B, SLC5A10, SYK, TRAM1L1, TMSB10, UPP1, PTPRD, C1QTNF12, NFATC4, CPNE4, GEMIN8, ZNF862, PDGFA, GET1-SH3BGR, PYROXD2, IRF6, LCORL, SDHAF4, NOXA1, AIP, FMO5, DIRAS3, ALX3, STARD10, PRR36, GDF15, PIR, TBC1D10A, PITRM1, SNAI3, ITSN1, CIAO3, LMNTD2, AMT, TMEM125, SEZ6L2, CDR2, CYP2D7, JAKMIP3, SLC15A2, MYRF, NME3, ZFP36, TINCR, SRCIN1, CYP1A1, CASZ1, MB, KNDC1, PAQR6, HCAR3, ZNF664, APOD, PLCH2, ADAM32, LRRC75B, ZNF226, DUSP8, MTHFD2L, SULT2B1, PMM1, GRK6, HSD17B13, YPEL1, PANX2, PTAFR, COBLL1, ST3GAL5, PTPRH, KCNJ14, FUT8, RALBP1, SCARF2, ABHD3, TRIB2, MFF, LMTK3, JTB, TAX1BP3, RHBDL1, CBY2, TYSND1, BOD1, KIF21B, CDR2L, TRPM4, PCSK1N, GRB7, CD200, IL36RN, DNER, GPC1, SAXO4, GGACT, DGKA, FAM241A, PADI2, PPP1R3E, CAT, ATP2B1, FAM8A1, PTGS2, IGSF8, BRSK1, AKAP8L, INAFM1, HAGHL, ZNF785, EFNA2, UNK, SH2D2A, ENKD1, GOLT1A, MMP24OS, FUT3, METTL21A, MCU, PLEKHG5, TRAPPC9, GIPR, ASPHD1, ENO3, USP40, PCSK4, LOC728392, ENTPD2, CCDC183, KCTD13, SGSM3, SRGAP3, CYB561D2, VAT1, CLK1, SYCP2L, LIPA, GNRH1, LFNG, MXD4, DDIT4, SARAF, HSPE1, METRNL, DEDD2, SLC1A4, POLR1D, ELMO3, BAK1, PIPOX, ITPRIP, DPM3, SYTL4, FCHO1, MTHFD2, PDE9A, SLC26A6, CCDC146, KIAA0513, HSF4, B4GALT5, SLC67A1, SLC9B1, FAM89B, ATG13, WNT7B, ADIRF, CDKN2A, PLEKHH3, AKR1C3, SELENOM, A4GALT, NMRK1, BICDL1, FN3K, LGSN, RRAS, PLPP5, TMEM225B, HDAC5, PDE2A, PAK4, TRIB3, CLDN2, NAT14, TSPAN9, UFM1, SMIM31, VEGFC, MAPK15, PRKD1, IL15RA, WWP2, FAAH2, OCEL1, MAPK8IP2, ANKRD65, TJP3, ADAMTS13, IGSF1, PHGDH, SYT7, HBP1, TOR4A, SLC6A8, CORIN, TRPV2, GPX2, USPL1, AUH, GNAQ, SLC29A4, PILRB, GCNA, RBAK-RBAKDN, BCAS4, HNMT, ZNF467, CYSTM1, SUCLA2, SMARCD3, MBOAT1, TOP1MT, ASS1, CFAP410, NIPA1, PEAK1, TTLL13, POU2AF3, APOBEC3F, GPR153, GPX1, RWDD2A, ARNT2, TTLL3, CLN8, LMF1, GATD1, PRX, LYRM9, RAE1, GSDMB, MLXIPL, TMEM129, PTPRZ1, CLEC11A, TMEM86B, MAJIN, FUT1, CEBPG, TRPT1, LDOC1, UBTD1, FAM81A, SMIM1, HDAC9, PTPRS, IDO1, FOXE3, SLC12A4, BST2, FBXL8, SLC50A1, CWC27, ZBTB3, CSK, CANX, MUC5AC, SH3GL1, MORN4, RGS20, CLMN, STK39, GNAI1, TFAP2C, NCALD, MGAT3, SIAH2, MKNK2, EIF3E, SLC22A23, ARRDC1, NR6A1, PRSS16, COPG1, NIPSNAP3B, SPANXA2, POLR3GL, TMEM216, GLTP, ZNF287, MOSPD3, RDH16, CDKN1C, WBP1, CHAC1, STMN3, CFAP263, ITGA6, MICAL2, RBM46, NXPH4, FAM117A, ACTA2, HDAC6, GPC2, STK32C, GSTT1, SEC31B, KATNBL1, PACSIN2, BCAT2, LSMEM1, WHAMM, EXOSC7, TFEB, OAT, DNAJC7, ECI1, TM9SF4, BAIAP3, FMNL3, ARMH1, COL18A1, PLEKHH2, IL20RB, ESPN, MAPKAPK2, FGF11, CDH6, CAB39L, ATF3, ZNF436, WSB2, NAPRT, MMP11, RNF208, FBXO24, SCG2, PTGR2, SERINC2, UNC93B1, TBC1D26, TMEM183A, ADM, FA2H, RDM1, PROCA1, TMEM44, LGALS1, RSAD2, LVRN, PHLDA2, SPTSSB, TARS1, CARS1, FBP1, RSRP1, VIPR1, MMP15, DERL1, EXOC3L4, SMIM14, TPCN1, SERINC4, DPYSL5, DHRS12, BMP6, PADI1
